Paper: PMC7083862
Source: Rummagene, which extracts columns of genes from supplementary tables. Genes are given as human symbols even where the study used another organism, and not in the table's order.

Column: 41467_2020_15237_MOESM4_ESM.xlsx-mtDNA_heteroplasmies-Unnamed_4
Caption: respiratory patterns and HPs in ET-protein or tRNA genes. Average mtDNA sequence coverage was >**1**  Supplementary Data 1
Genes (11): NR4A2, MT-ND3, MT-ATP6, C2, MT-ND2, MT-ND5, MT-ND4L, MT-ND4, TF, MT-ND1, MT-ND6

Column: 41467_2020_15237_MOESM6_ESM.xlsx-PCa_mtDNA_HPs-maplocus; 41467_2020_15237_MOESM6_ESM.xlsx-PCa_mtDNA_HPs-Gene; 41467_2020_15237_MOESM6_ESM.xlsx-PCa_mtDNA_HPs-Gene_symbol
Genes (12): MT-CYB, MT-CO2, MT-ND3, MT-ND4L, MT-ND1, MT-CO3, MT-ND5, MT-ND2, MT-CO1, MT-ND4, MT-ATP6, MT-ND6

Column: 41467_2020_Article_15237.nxml--Severe_respiratory_phenotype_metagenes
Caption: were retrieved for five prostate cancer cohorts. The metagene set of 11 genes (Table **2**)  Metagene signature of severe respiratory phenotype tumorsGene IDACADLALDH7A1AUHBPHLCHDHCRLS1FECHLDHDMAOAMIPEPNUDT8
Genes (11): LDHD, MIPEP, AUH, ACADL, ALDH7A1, FECH, MAOA, CHDH, NUDT8, CRLS1, BPHL
